Gene lists read by software from the paper's tables and supplementary files (Rummagene). Names were converted to human gene symbols, whatever the organism studied; row order is not kept.

Genes (6): BTG2, CDKN1A, GADD45A, GDF15, PPM1D, TIGAR
Column: 41419_2024_7213_MOESM1_ESM.pdf-2-genes

Paper: PMC11576908
